Paper: PMC7538860
Source: Rummagene, which extracts columns of genes from supplementary tables. Genes are given as human symbols even where the study used another organism, and not in the table's order.

Column: Table_3.XLSX-Sheet2-Supplementary_Table_3_Cell_cycle_markers_collected_from_literatures
Caption: 42 genes and 53 genes related to the S phase and G2/M phase, respectively (**Supplementary Table 3**)  Cell cycle markers collected from literatures  Click here for additional data file
Genes (42): ATAD2, BLM, BRIP1, CASP8AP2, CCNE2, CDC45, CDC6, CDCA7, CENPU, CHAF1B, CLSPN, DSCC1, DTL, E2F8, EXO1, FEN1, GINS2, GMNN, HELLS, MCM2, MCM4, MCM5, MCM6, MSH2, NASP, PCNA, POLA1, POLD3, PRIM1, RAD51, RAD51AP1, RFC2, RRM1, RRM2, SLBP, TIPIN, TYMS, UBR7, UHRF1, UNG, USP1, WDR76

Column: Table_3.XLSX-Sheet2-Unnamed_1
Caption: 42 genes and 53 genes related to the S phase and G2/M phase, respectively (**Supplementary Table 3**)  Cell cycle markers collected from literatures  Click here for additional data file
Genes (53): ANLN, ANP32E, AURKA, AURKB, BIRC5, BUB1, CBX5, CCNB2, CDC20, CDCA2, CDCA3, CDCA8, CDK1, CENPA, CENPE, CENPF, CKAP2, CKAP2L, CKAP5, CKS1B, CKS2, CTCF, DLGAP5, ECT2, G2E3, GAS2L3, GTSE1, HJURP, HMGB2, HMMR, JPT1, KIF11, KIF20B, KIF23, KIF2C, LBR, MKI67, NCAPD2, NDC80, NEK2, NUF2, NUSAP1, PIMREG, PSRC1, RANGAP1, SMC4, TACC3, TMPO, TOP2A, TPX2, TTK, TUBB4B, UBE2C

Column: Table_4.XLS-Supplementary_Table4_1-Supplementary_Table4_1_Up-regulated_DEGs_in_ConeRGC_branch
Caption: the regulation of neuron projection development and glutamate receptor signaling pathway (Figure 3B and **Supplementary Table 4**)  Up-regulated genes and enriched GO terms in ConeRGC_branch and Bipolar_branch cells compared to RPC_branch  Click here for additional data file
Genes (124): ABI3BP, ABLIM1, ACTB, ADD3, ADGRB3, AFF3, ALDH1A2, ANGPT1, ANTXR1, ARHGAP42, ARHGAP6, BICC1, BMP5, CADM2, CDC42BPA, CDH11, CDH18, CHRM3, CNTN1, COL1A1, COL1A2, COL25A1, COL3A1, COL4A1, COL4A2, COL6A1, COL6A2, CPED1, CXCL12, DACH1, DLC1, DMD, DOK6, EBF1, EEF1A1, EGR1, EPB41L2, EPHA3, ERBIN, EXOC2, EXT1, EYA1, FBLN1, FBN2, FBXL7, FGF13, FHL1, FOXP2, FRMD4A, FSTL1, GMDS, GPC6, GRIK1, GRM7, IGFBP5, IGFBP7, IL1RAPL1, KAZN, LAMA4, LDB2, LIFR, LPP, MID1, MRC2, MYH11, NALF1, NFIA, NID1, NLGN1, NR2F1, NRP1, PARD3, PBX1, PCDH7, PCDH9, PDE3A, PDE4D, PDZRN4, PID1, PIEZO2, PLPP1, PPP1R12A, PPP1R12B, RARB, RBFOX2, RBPMS, RCAN2, RFTN1, RORB, RUNX1T1, SBF2, SEMA5A, SERPINH1, SETBP1, SGCZ, SH3D19, SLC26A7, SNED1, SPARC, ST6GALNAC5, STK39, SVIL, SYNPO2, TCF4, THSD4, TIAM1, TLN2, TMSB4X, TNIK, TPM1, TPM2, TPST1, TRIO, TRMT11, TSHZ2, TTC28, UNC5C, VCAN, WSB1, WWOX, ZDHHC14, ZEB2, ZFHX3, ZFP36L1

Column: Table_4.XLS-Supplementary_Table4_2-Supplementary_Table4_2_Up-regulated_DEGs_in_bipolar_branch
Genes (222): ABCC4, ABCC5, ABLIM1, ADAMTS17, ADAMTSL1, ADAMTSL3, ADGRB3, AKAP13, AKAP6, ANK2, ANTXR1, APC, APOLD1, APP, ARHGAP6, ARHGEF3, ATP6V1C2, AUTS2, BACE2, BACH1, BASP1, BEST1, BMP6, BNC2, C1orf21, CACHD1, CACNA1C, CACNB2, CADM1, CADM2, CADPS2, CCBE1, CLIC6, CNKSR3, CNTN1, COL4A3, COL8A1, CPA6, CPEB4, CRISPLD1, CRPPA, CTNNB1, DAAM1, DACH1, DACH2, DCT, DDR2, DLGAP1, DPP10, ELN, ELP4, ENOX1, ENPP2, ERBB4, ESRRG, EYA2, FARP1, FBXO32, FGF13, FGFR1, FLRT2, FMNL2, FOXP2, FRMD4A, FRZB, FYB2, GABRG3, GEM, GPHN, GRID2, GRIK1, GRIP1, GRM8, GSE1, GULP1, HDAC9, HIF3A, IGFBP7, IL1RAPL1, IMMP2L, IQGAP2, ITGAV, ITGB8, KAZN, KCNB2, KCND2, KCNIP4, KIF26B, KIF5C, LAMB1, LARGE1, LHFPL6, LIMCH1, LRFN5, LRMDA, LRRC7, LSAMP, LTBP1, MAGI2, MEIS1, MEIS2, MET, MPDZ, MSI2, MT-ATP6, MT-CO1, MT-CO2, MT-CO3, MT-CYB, MT-ND4, MTSS1, MYH11, MYRIP, NAV2, NAV3, NBEA, NCALD, NCAM2, NEDD4L, NFIB, NIBAN1, NLGN1, NLK, NPAS3, NRG1, NRG3, NSMCE2, NTM, NXN, OCA2, OPCML, PARD3, PARD3B, PAX6, PBX1, PBX3, PCDH7, PCLO, PCSK2, PDE4D, PDZD2, PDZRN3, PGM5, PHACTR2, PIAS1, PITPNA, PITPNC1, PKNOX2, PLCE1, PLD1, PLD5, PLEKHA5, PLXDC2, PPARGC1A, PRDM16, PRICKLE2, PSD3, PTPN13, PTPRT, RABGAP1L, RAD51B, RANBP17, RARB, RASSF8, RBFOX1, RBM20, RBM47, RBMS1, RELN, RNF130, ROBO1, ROR1, RORA, RPE65, SCAI, SCAPER, SDK1, SEMA3C, SEMA6D, SERPINF1, SGCD, SGK1, SGMS1, SHANK2, SHROOM3, SIK3, SLC16A8, SLC23A2, SLC38A11, SLC4A4, SLC6A12, SLC6A13, SLC6A15, SLC7A2, SLC8A1, SMARCC1, SMC6, SNCAIP, SORBS2, SPOCK3, STOX2, SULF1, SYNE1, SYT1, TENM4, THSD4, TLL1, TLN2, TMEM117, TMEM132C, TNIK, TRIO, TRPM1, TTC28, UNC5C, UNC5D, UVRAG, VAT1L, VEGFA, ZFHX3, ZNF385D, ZNF536

Column: Table_2.XLSX-DEGs-Unnamed_6
Caption: by the expression of known cell-type markers (Supplementary Table 1) and functional enrichment analyses (**Supplementary Table 2**)  Cluster DEGs and GO enrichment  Click here for additional data file
Genes (943): A2M, ABCA4, ABCC4, ABCC5, ABI3BP, ABLIM1, ABR, ACTA2, ACTB, ACTG1, ACTG2, ACTN1, ACTN4, ADAMTS17, ADAMTS6, ADAMTSL1, ADAMTSL3, ADD3, ADGRB3, ADGRF5, ADGRL2, ADGRL3, ADM, AEBP1, AFDN, AFF3, AHCYL2, AHNAK, AIG1, AKAP12, AKAP13, AKAP6, AKAP9, AKT3, ALDH1A2, AMPH, ANGPT1, ANK2, ANK3, ANKRD11, ANKRD44, ANKS1B, ANO10, ANO6, ANTXR1, ANXA2, AOPEP, AP1S3, APBB2, APC, APLP2, APOLD1, APP, ARFGAP1, ARGLU1, ARHGAP10, ARHGAP18, ARHGAP21, ARHGAP24, ARHGAP26, ARHGAP28, ARHGAP29, ARHGAP42, ARHGAP6, ARHGEF12, ARHGEF3, ARID1B, ARID5B, ARL15, ASAP1, ATG7, ATP2A2, ATP6V1C2, ATP8B1, ATRNL1, ATXN1, AUTS2, B2M, BACE2, BACH1, BAMBI, BASP1, BAZ2B, BBS9, BCAS3, BCL2, BEST1, BGN, BHLHE40, BICC1, BICDL1, BMP5, BMP6, BMP7, BMPER, BMPR1A, BMPR2, BNC2, BOC, BTBD9, C1orf21, CACHD1, CACNA1C, CACNA1E, CACNA2D3, CACNB2, CADM1, CADM2, CADPS, CADPS2, CALCRL, CALD1, CALM1, CAVIN1, CAVIN2, CBLB, CCBE1, CCDC88A, CCN2, CCNY, CCSER1, CD34, CDC42BPA, CDH11, CDH12, CDH13, CDH18, CDH2, CDH20, CDH6, CDK14, CDKAL1, CECR2, CELF2, CEP112, CFLAR, CHCHD3, CHRM3, CHST11, CHST15, CHSY3, CLIC4, CLIC6, CLMP, CLU, CNKSR3, CNN3, CNTN1, CNTN3, CNTN4, COL14A1, COL1A1, COL1A2, COL25A1, COL27A1, COL3A1, COL4A1, COL4A2, COL4A3, COL4A5, COL4A6, COL5A1, COL6A1, COL6A2, COL8A1, COL9A1, COL9A2, COLEC12, COLGALT2, CPA6, CPAMD8, CPE, CPEB3, CPEB4, CPED1, CPQ, CPXM2, CRIM1, CRIP2, CRISPLD1, CRPPA, CSMD1, CST3, CTNNB1, CTNND2, CUX1, CXCL12, CYP1B1, CYYR1, DAAM1, DAB1, DACH1, DACH2, DCDC1, DCLK1, DCT, DDR2, DENND1A, DENND2B, DES, DGKB, DGKG, DGKH, DGKI, DHRS3, DIAPH2, DIP2A, DIP2B, DIP2C, DKK2, DLC1, DLG1, DLG2, DLGAP1, DMD, DNAAF9, DNAH11, DNAH14, DNAJC1, DOCK1, DOCK5, DOCK9, DOK6, DPP10, DPP6, DPYSL3, DSTN, DTNA, DTNB, DUSP1, DUSP6, DYNC1I1, DYRK1A, EBF1, EDIL3, EDN3, EDNRA, EEF1A1, EFEMP1, EFNA1, EFNA5, EGFL6, EGFL7, EGFR, EGR1, EHBP1, EIF4G3, ELK3, ELMO1, ELN, ELP4, EMCN, EML1, EML4, ENG, ENOX1, ENPP2, EPAS1, EPB41L2, EPB41L4A, EPHA3, EPHA6, ERBB4, ERBIN, ERC1, ERC2, ERG, ESRRG, ETS2, ETV6, EXOC2, EXOC4, EXOC6B, EXT1, EYA1, EYA2, FAM110B, FAM13A, FARP1, FAT3, FBLN1, FBN1, FBN2, FBXL20, FBXL7, FBXO32, FCHO2, FER, FGF13, FGF14, FGFR1, FGFR2, FHIT, FHL1, FHL2, FHOD3, FLNA, FLNB, FLRT2, FLT1, FMNL2, FN1, FNBP1, FOS, FOXC1, FOXF2, FOXN3, FOXO1, FOXP1, FOXP2, FRMD4A, FRMD6, FRYL, FRZB, FSTL1, FSTL5, FTL, FTO, FYB2, FYN, GAB1, GABRG3, GALM, GALNT10, GALNT17, GALNT18, GAS1, GEM, GJA1, GLI3, GLIS1, GLIS3, GMDS, GNAQ, GNAS, GNB1, GNG7, GOLGA4, GOLPH3, GPC6, GPCPD1, GPHN, GPM6A, GPX3, GRB10, GREM2, GRIA4, GRID2, GRIK1, GRIP1, GRM7, GRM8, GSE1, GSN, GULP1, HBA1, HBA2, HDAC9, HEG1, HERC1, HES1, HHIP, HIBCH, HIPK2, HIVEP2, HLA-B, HMBOX1, HNRNPH1, HNRNPU, HPSE2, HS6ST3, HSD17B2, HSP90AB1, HSP90B1, HSPB1, HSPG2, ID1, ID3, IGF1, IGF2BP2, IGFBP4, IGFBP5, IGFBP7, IL11RA, IL1RAPL1, IMMP2L, INPP4B, INSR, IQGAP2, IRAG1, ITGA6, ITGA8, ITGAV, ITGB1, ITGB8, ITIH5, ITM2B, ITPKB, ITPR1, ITPRIP, JAG1, JARID2, JUN, JUND, KALRN, KANK1, KAZN, KCNAB1, KCNB2, KCND2, KCNIP1, KCNIP4, KCNQ5, KCNT2, KCTD12, KDR, KHDRBS2, KIAA1217, KIAA1328, KIF26B, KIF5C, KLF2, KMT2E, KTN1, L3MBTL4, LAMA2, LAMA4, LAMB1, LAPTM4A, LARGE1, LDB2, LDLRAD4, LEPR, LGR4, LHFPL6, LIFR, LIMCH1, LIMS2, LINGO1, LMO4, LMOD1, LPP, LRBA, LRFN5, LRIG1, LRMDA, LRP2, LRRC4C, LRRC7, LRRFIP1, LRRTM4, LSAMP, LTBP1, LTBP3, LTBP4, MACF1, MACROD2, MAGI1, MAGI2, MAML2, MAML3, MAN2A1, MAP1B, MAP2, MAP2K5, MAP3K20, MAP4, MAP4K3, MAPK10, MARCKS, MAST4, MBD5, MBNL1, MCAM, MCC, MCF2L, MDGA2, MDK, MECOM, MED13L, MEF2A, MEF2C, MEIS1, MEIS2, MID1, MITF, MKX, MLLT3, MMP14, MMP16, MPDZ, MPP7, MPZL1, MRC2, MSI2, MSN, MSRB3, MT-ATP6, MT-CO1, MT-CO2, MT-CO3, MT-CYB, MT-ND3, MT-ND4, MTSS1, MXRA8, MYH10, MYH11, MYH9, MYL6, MYL9, MYLK, MYO5A, MYOCD, MYOM1, MYRIP, NALF1, NAV2, NAV3, NBEA, NCALD, NCAM1, NCAM2, NCKAP5, NCOA1, NCOA3, NDNF, NDRG1, NEBL, NECTIN3, NEDD4L, NEDD9, NELL2, NEXN, NFAT5, NFIA, NFIB, NFIC, NHS, NHSL1, NIBAN1, NID1, NKAIN2, NLGN1, NLK, NOS1AP, NOTCH3, NPAS3, NPNT, NPSR1, NR2F1, NRG1, NRG3, NRP1, NRP2, NRXN1, NRXN3, NSMCE2, NTM, NTN1, NUCKS1, NUMB, NXN, OCA2, OGN, OPCML, OPHN1, OSBPL1A, OTX2, P3H2, PABPC1, PACS1, PAG1, PALLD, PAM, PARD3, PARD3B, PARVA, PATJ, PAX6, PBX1, PBX3, PCDH15, PCDH7, PCDH9, PCLO, PCP4, PCSK2, PCSK5, PDE1C, PDE3A, PDE4D, PDE5A, PDE8A, PDGFD, PDGFRA, PDGFRB, PDLIM5, PDLIM7, PDZD2, PDZRN3, PDZRN4, PEAK1, PECAM1, PEX5L, PGM5, PHACTR2, PHIP, PI16, PIAS1, PICALM, PID1, PIEZO2, PIP5K1B, PITPNA, PITPNC1, PITX2, PKNOX2, PKP4, PLA2R1, PLAGL1, PLCB1, PLCB4, PLCE1, PLCL2, PLD1, PLD3, PLD5, PLEKHA5, PLEKHA7, PLEKHG1, PLPP1, PLPPR1, PLVAP, PLXDC2, PLXNC1, PLXND1, PMEL, PMP22, PNISR, PODXL, PON2, POU2F1, PPARGC1A, PPFIBP1, PPHLN1, PPIA, PPP1R12A, PPP1R12B, PPP1R13B, PPP1R16B, PPP1R9A, PPP6R3, PRDM16, PRELID2, PREX1, PRICKLE1, PRICKLE2, PRKCH, PRKD1, PRKG1, PRKN, PRRC2C, PRSS12, PRSS23, PRUNE2, PSAP, PSD3, PTBP2, PTEN, PTGER3, PTMA, PTN, PTPN13, PTPRB, PTPRD, PTPRG, PTPRK, PTPRM, PTPRQ, PTPRS, PTPRT, PUM1, PXDNL, PXN, QKI, R3HDM1, RAB11FIP3, RABGAP1, RABGAP1L, RAD51B, RAI14, RALYL, RANBP17, RAPGEF1, RAPGEF2, RAPGEF4, RAPGEF5, RARB, RASAL2, RASGEF1B, RASGRF2, RASSF3, RASSF8, RB1, RBFOX1, RBFOX2, RBM20, RBM47, RBMS1, RBMS2, RBMS3, RBPMS, RCAN2, RELN, REV3L, RFTN1, RGCC, RGL1, RGS2, RGS6, RHOA, RHOJ, RIN2, RNF130, RNF180, ROBO1, ROBO2, ROR1, ROR2, RORA, RORB, RPE65, RPL13, RPL27A, RPL28, RPL29, RPL36, RPL8, RPLP1, RPS11, RPS8, RSPO2, RSPO3, RUNX1T1, RYR3, SASH1, SBF2, SCAF11, SCAI, SCAPER, SCMH1, SDC2, SDK1, SEC14L1, SEMA3A, SEMA3C, SEMA3D, SEMA5A, SEMA6D, SERPINF1, SERPINH1, SESN3, SETBP1, SFRP4, SGCD, SGCZ, SGK1, SGMS1, SH3BGRL, SH3D19, SH3KBP1, SHANK2, SHANK3, SHROOM3, SIK3, SIX3, SLC16A8, SLC20A2, SLC23A2, SLC24A3, SLC26A3, SLC26A7, SLC2A1, SLC2A3, SLC38A11, SLC4A4, SLC6A13, SLC6A15, SLC7A2, SLC7A6, SLC7A8, SLC8A1, SLIT2, SLIT3, SLMAP, SMAD7, SMARCC1, SMC6, SMOC2, SMYD3, SNCA, SNCAIP, SNED1, SNRPN, SOBP, SON, SORBS1, SORBS2, SORCS1, SOS1, SOX18, SOX4, SOX5, SPARC, SPARCL1, SPATS2L, SPOCK1, SPOCK3, SPTAN1, SPTBN1, SPTLC3, SRSF11, SSBP2, ST6GALNAC3, ST6GALNAC5, ST8SIA6, STARD13, STIM2, STK39, STOX2, STXBP5, SULF1, SVIL, SYNE1, SYNE2, SYNPO2, SYT1, TACC1, TAGLN, TANC2, TBL1X, TBL1XR1, TCF4, TCF7L2, TENM1, TENM2, TENM3, TENM4, TGFB2, TGFBI, TGFBR2, TGM2, THRB, THSD4, THSD7A, THSD7B, TIAM1, TIMP2, TIMP3, TJP1, TLE4, TLL1, TLN2, TMBIM6, TMEFF2, TMEM117, TMEM132C, TMEM98, TMSB10, TMSB4X, TMTC1, TMTC2, TNFRSF14, TNIK, TNRC18, TNRC6A, TPM1, TPM2, TPM4, TPST1, TPT1, TRDN, TRERF1, TRIO, TRMT11, TRPM1, TRPM3, TRPS1, TSC22D1, TSHZ2, TSPAN18, TSPAN5, TTC28, TTC3, TTLL7, TUBA1B, TUBB, TYR, TYRP1, UACA, UBC, UBE2E2, ULK4, UNC5C, UNC5D, UTRN, UVRAG, VAT1L, VAV3, VCAN, VCL, VEGFA, VGLL4, VIM, VTI1A, WFDC1, WNK1, WNK2, WNT2B, WSB1, WWOX, WWTR1, XAF1, YAP1, ZBTB16, ZBTB46, ZDHHC14, ZEB1, ZEB2, ZFHX3, ZFHX4, ZFP36L1, ZFP36L2, ZMAT4, ZNF385B, ZNF385D, ZNF521, ZNF536, ZNF609, ZNF618, ZNF704, ZSWIM6

Column: Table_1.XLSX-Mouse-Unnamed_1
Caption: Embedding (t-SNE) algorithm. Cell types were assigned by the expression of known cell-type markers (**Supplementary Table 1**)  Retina cell type markers collected from literatures  Click here for additional data file
Genes (391): ABCC8, ADAM7, ADAMTS2, ADAMTS5, ADGRG2, ADGRG6, ADGRL2, ADORA2A, AEBP1, AGA, AGMAT, ALDH1A1, ALDH1L1, ALDH6A1, ALG10B, ALKAL2, AMHR2, AMIGO2, ANGPT1, ANGPTL2, ANKRD34C, ANKRD6, ANXA11, APELA, AREG, ARHGAP22, ARHGAP28, ARHGAP31, ARHGEF26, ARMC2, ARSJ, ATP2A1, ATP6V1C2, AVIL, BACE2, BAIAP3, BARHL1, BAZ1A, BBOX1, BCO2, BEND4, BMPR1B, BOC, BST2, BTC, C1GALT1, C1QL1, C1QL2, CALCB, CASP4, CAV1, CCDC13, CCER2, CCN1, CCN4, CD248, CD9, CDH9, CDK15, CENPV, CFAP206, CFAP77, CFP, CHODL, CHRDL1, CHRM1, CHRM5, CHRNA5, CHRNB4, CHST2, CIBAR2, CIMAP3, CKLF, CKM, CLDN11, CLEC10A, CLRN1, CMBL, CNIH3, COL12A1, COL13A1, COL18A1, COL19A1, COL23A1, COL28A1, COL5A1, COL5A2, COLQ, CRB3, CREB3L2, CREB5, CRH, CRISP1, CRYM, CSRP3, CTHRC1, CTXN3, CYP1B1, CYS1, DAB2, DAPK2, DCN, DENND2A, DGKH, DOC2B, DRC12, DRD5, DYTN, EDN1, EDNRB, EGLN3, ELMO3, ERBB4, ESRRB, ETNPPL, EYA2, FAM89A, FANCG, FBP2, FES, FGD2, FGF14, FIBCD1, FLNC, FLT4, FMO1, FN3KRP, FOXO1, FRK, FRMPD3, FST, FSTL4, GAD2, GAS1, GFRA3, GJC1, GLDN, GMIP, GNA14, GPC3, GPC4, GPC5, GPC6, GPR101, GPR39, GPR6, GPR83, GPR88, GPRC5B, GPRC5C, GPSM2, GPX6, GRB7, GSG1L, GSTA4, GUCA1B, H1-2, HAP1, HCRTR2, HEATR1, HES1, HMCN1, HR, HRK, HS3ST3B1, HSD11B2, HTR2A, IFI35, IFITM10, IGF2, IGFBP7, IL1RAPL2, IRF2, ITGB5, JAM2, KCNG1, KCNG2, KCNIP2, KCNS1, KCNS3, KIF26A, KIT, KLRG2, KRT81, LACC1, LAMA3, LCT, LHX9, LIMA1, LIMS2, LINGO4, LMO2, LMO7, LRAT, LRRC32, LYVE1, MAP3K6, MAPK4, MC4R, MEF2C, MET, MFNG, MISP, MKRN2OS, MLIP, MMP12, MMP14, MMP17, MMP2, MST1R, MUC15, MYBPC3, MYH13, MYH2, MYH8, MYL4, MYLK, MYO18B, NAB2, NECTIN4, NEK7, NET1, NETO1, NEUROD6, NFIA, NHLH1, NIBAN1, NMI, NNMT, NPPA, NPR1, NPY, NR0B1, NR1I4, NR2F1, NR3C2, NR4A3, NTF3, NTN1, NTS, NXPH4, OLFML3, ONECUT3, OTOS, OXTR, PABPC1L, PALMD, PAMR1, PAPPA, PAPPA2, PCDH20, PCDHA12, PCGF5, PCSK9, PDE11A, PDE1A, PDLIM5, PDZK1IP1, PELI2, PIEZO2, PIP5K1B, PKIB, PKNOX2, PLCH2, PLEKHA2, PLPP3, PLXND1, PM20D2, PODN, POSTN, PPL, PRDM16, PRKCG, PRM1, PROKR1, PROX1, PRPH, PRPS2, PRR33, PSMB9, PTGFR, PTGS1, PTH2R, PTPN22, PTPRK, PTPRT, QRFPR, RABL3, RASGRP1, RBKS, RBM20, RERG, RGCC, RGS16, RHBDL3, RHOJ, RNASE12, ROBO1, RPH3AL, RRAD, RUNX1, RUNX2, S100B, S100Z, SAA2, SAT1, SCML2, SCN7A, SCUBE2, SERPINB12, SEZ6, SHISA2, SHISA3, SHISA6, SIPA1L2, SKA3, SKAP1, SLC16A9, SLC17A8, SLC22A3, SLC35F2, SLC35F3, SLC4A4, SLC4A5, SLC7A11, SLC7A3, SLITRK1, SLN, SNTN, SNX31, SNX7, SNX9, SOSTDC1, SOX9, SPAG5, SPATA13, SPEM1, SPON1, SPP1, SST, SSTR2, ST18, STEAP1, STRA6, STXBP6, SYNPO, SYT6, TAFA4, TAGLN2, TBX5, TCF24, TCF7L2, TFF3, TG, TGFB2, TGFB3, TGM6, THBD, TIPARP, TMEM184A, TMEM200C, TMEM255B, TMPRSS7, TNC, TNFRSF11B, TNXB, TPBGL, TRABD2B, TRAF3IP3, TRAPPC3L, TRARG1, TRHR, TRPC7, TTC23, TTN, TUBB6, ULK4, UNC5B, URB2, UTS2B, VCAN, VIT, WFDC1, WIF1, WNT11, WNT4, WNT8B, XYLT1, ZIC1, ZIC2, ZIC4

Column: Table_6.XLSX-R3L0-Supplementary_Table_6_List_of_receptor-ligand_pairs_present_in_MGs_and_other_clusters
Caption: be the most frequent interaction pair in the MG signaling network (Figures 4B,D,F and **Supplementary Table 6**)  List of receptor-ligand pairs present in MGs and other clusters  Click here for additional data file
Genes (11): CALR, CCN1, CCN2, CNTN4, FBN1, FN1, IGF1, NID1, RTN4, SEMA5A, SLIT2

Column: Table_6.XLSX-R3L0-Unnamed_1
Genes (8): ERBB4, IGF1R, ITGAV, ITGB8, LINGO1, MET, PTPRG, ROBO1

Column: Table_6.XLSX-R3L4-Supplementary_Table_6_List_of_receptor-ligand_pairs_present_in_MGs_and_other_clusters
Genes (23): APP, CALR, CCN1, CCN2, CNTN4, COL1A1, COL3A1, EDN3, EFEMP1, EFNA5, FBN1, FN1, HSP90AA1, IGF1, JAG1, MDK, NID1, PLAT, PSAP, RTN4, SEMA3D, SLIT2, VCAN

Column: Table_6.XLSX-R3L4-Unnamed_1
Genes (13): DDR2, EDNRA, EGFR, EPHA3, IGF1R, ITGA8, ITGAV, LINGO1, LRP1, NOTCH3, NRP1, PTPRG, ROBO1

Column: Table_6.XLSX-R3L7-Supplementary_Table_6_List_of_receptor-ligand_pairs_present_in_MGs_and_other_clusters
Genes (22): BMP5, CALR, CCN1, CNTN4, COL18A1, COL1A1, COL3A1, EFNA5, FBLN1, FBN1, FN1, IGF1, LAMA2, NID1, NLGN1, RSPO3, RTN4, SLIT2, SLIT3, TGM2, TIMP2, VCAN

Column: Table_6.XLSX-R3L7-Unnamed_1
Genes (13): BMPR1A, DDR2, EPHA6, IGF1R, ITGA8, ITGAV, ITGB1, LGR4, LINGO1, NRXN1, PTPRG, ROBO1, ROBO2

Column: Table_6.XLSX-R3L2-Supplementary_Table_6_List_of_receptor-ligand_pairs_present_in_MGs_and_other_clusters
Genes (12): CALR, CCN1, CNTN4, COL1A1, COL3A1, FBN1, FN1, IGF1, NID1, NLGN1, RTN4, SLIT2

Column: Table_6.XLSX-R3L2-Unnamed_1
Genes (8): DDR2, IGF1R, ITGAV, LINGO1, NRXN3, PTPRG, ROBO1, SDC2

Column: Table_6.XLSX-R3L5-Supplementary_Table_6_List_of_receptor-ligand_pairs_present_in_MGs_and_other_clusters
Genes (17): CALR, CCN1, CCN2, CNTN4, EFEMP1, FBN1, FN1, HSP90AA1, IGF1, MDK, NID1, NLGN1, PTN, RSPO3, RTN4, SLIT2, VCAN

Column: Table_6.XLSX-R3L5-Unnamed_1
Genes (11): EGFR, ERBB4, IGF1R, ITGAV, LGR4, LINGO1, LRP2, NRXN3, PTPRG, PTPRS, ROBO1

Column: Table_6.XLSX-R3L6-Supplementary_Table_6_List_of_receptor-ligand_pairs_present_in_MGs_and_other_clusters
Genes (22): ADM, ANGPT1, APP, CALR, CCN1, CNTN4, COL18A1, COL1A1, FBLN1, FBN1, FN1, IGF1, LAMA2, NID1, PTN, RTN4, SEMA3D, SLIT2, TGM2, TIMP2, TIMP3, VCAN

Column: Table_6.XLSX-R3L6-Unnamed_1
Genes (13): CALCRL, CD74, IGF1R, ITGAV, ITGB1, KDR, LINGO1, NRP1, PTPRB, PTPRG, ROBO1, ROBO4, TEK

Column: Table_6.XLSX-R3L3-Supplementary_Table_6_List_of_receptor-ligand_pairs_present_in_MGs_and_other_clusters
Genes (23): APP, CALR, CCN1, CCN2, CNTN4, COL1A1, COL3A1, EDN3, EFEMP1, EFNA5, FBN1, FN1, HSP90AA1, IGF1, MDK, NID1, NLGN1, PLAT, PSAP, RTN4, SEMA3D, SLIT2, VCAN

Column: Table_6.XLSX-R3L3-Unnamed_1
Genes (13): DDR2, EDNRA, EGFR, EPHA3, IGF1R, ITGAV, LINGO1, LRP1, NRP1, NRXN3, PTPRG, ROBO1, SDC2
